Source: Rummagene, which extracts columns of genes from supplementary tables. Genes are given as human symbols even where the study used another organism, and not in the table's order.

Genes (1285): ABCB1, ABCC2, ABCC9, ABHD12B, ABHD8, ABT1, ABTB3, ACSS3, ACTA1, ACTR3B, ACTR3C, ACTRT2, ADAM12, ADAM19, ADAM23, ADAMTS1, ADAMTS18, ADAMTS3, ADAMTS5, ADAMTSL3, ADCY4, ADCY8, ADCYAP1, ADD2, ADGRA1, ADGRA2, ADGRB1, ADGRB2, ADGRB3, ADGRL3, ADHFE1, ADI1, ADRB3, AEBP1, AFF3, AGRN, AGTPBP1, AIM2, AJAP1, AKAIN1, AKAP12, AKAP7, AKNA, AKR1B1, AKT3, ALDH1A2, ALDH1A3, ALK, ALPL, ALX1, ALX3, ALX4, AMER2, AMPH, AMZ1, ANK1, ANK2, ANKLE1, ANKRD33B, ANKRD44, ANKRD60, ANO6, ANXA2R, AP3B2, APAF1, APC, ARC, ARHGAP20, ARHGEF16, ARHGEF26, ARHGEF3, ARHGEF4, ARID5A, ARL10, ARL5C, ARPIN, ASCL4, ASIC2, ASNS, ATP4A, ATP4B, ATP8B2, ATRNL1, AUTS2, AVP, AXDND1, AZGP1, AZU1, B3GAT2, B4GALNT1, BACH2, BAHCC1, BARHL1, BARHL2, BARX1, BASP1, BCAT1, BCL11B, BCL2, BCL6B, BDH1, BEGAIN, BEND4, BEND5, BEND6, BHLHE22, BHLHE23, BICC1, BMP3, BMP4, BMP6, BNC1, BOD1L2, BOLL, BRINP1, BRINP2, BRINP3, C14orf39, C17orf113, C19orf25, C1QL3, C1QTNF12, C2CD4D, C8orf34, C8orf48, C8orf88, C9orf50, CABIN1, CACNA1A, CACNA1B, CACNA1H, CACNB2, CACNG8, CADM1, CALCA, CALN1, CAMK2B, CAPN14, CBFA2T3, CBLN1, CBLN2, CBS, CCDC13, CCDC177, CCDC178, CCDC89, CCDC90B, CCM2L, CCNA1, CCND2, CCND3, CD1D, CD200, CD247, CD34, CD38, CD63, CD72, CD8A, CDH1, CDH13, CDH18, CDH2, CDH20, CDH22, CDH4, CDH7, CDHR1, CDK14, CDKN2A, CDKN3, CDO1, CDX2, CECR2, CELF2, CELF4, CELSR3, CFAP251, CFAP299, CFAP54, CFAP92, CH25H, CHFR, CHL1, CHRM2, CHST10, CHST11, CHST2, CHST8, CHSY1, CIDEA, CIDEC, CLDN1, CLDN10, CLDN18, CLDN4, CLDN5, CLDN7, CLEC2L, CLIP4, CLMP, CLSTN2, CMTM3, CNGA3, CNIH3, CNMD, CNPY1, CNR1, CNRIP1, CNTN1, COCH, COL19A1, COL23A1, COL24A1, COL25A1, COL2A1, COL4A1, COL4A2, COL6A6, COL9A1, COLEC12, CORO6, CPAMD8, CPE, CPEB1, CPNE5, CPNE8, CPXM1, CPXM2, CR1, CRACDL, CREB5, CRHBP, CRHR2, CRISPLD1, CRYGD, CSGALNACT1, CSMD2, CSMD3, CTNND2, CTSE, CUX2, CYB561D2, CYP1B1, CYP26A1, CYP26C1, CYP2A13, CYP2A6, CYP2R1, CYSTM1, DAB1, DAB2IP, DACT2, DAPK1, DBX1, DCLK1, DDI1, DDX25, DEMA1, DEPDC7, DGKZ, DICER1, DIP2C, DKK2, DLGAP2, DLGAP3, DLGAP4, DLK1, DLX4, DLX5, DLX6, DMBX1, DMRT1, DMRT2, DMRT3, DMRTA2, DNAH8, DNAJC6, DOCK10, DOK5, DOK6, DPEP1, DPF1, DPP10, DPP6, DPY19L2, DPYS, DPYSL4, DPYSL5, DRD4, DRGX, DSC3, DSEL, DTNA, DTX1, DUOX1, DUSP5, DUXA, DYDC1, DYNLRB2, DYNLT5, EBF1, EBF2, EBF3, ECEL1, EDIL3, EDNRB, EEPD1, EFHB, EFHD1, EFS, EGFLAM, EGR2, EGR3, EGR4, EHD3, ELAVL2, ELAVL4, ELMO1, ELOVL2, ELOVL4, ELOVL5, EMILIN3, EML1, EML6, EMX1, EMX2, EN1, EN2, ENGASE, ENPP2, EOMES, EPB41L3, EPHA2, EPHA6, EPHA7, EPHB6, ERBB4, ERC2, ERVV-2, ESR1, ESRRG, EVC2, EVL, EVX2, EXOC1L, EYA1, EYA2, EYA4, FADS2, FAIM2, FAM110A, FAM120B, FAM131B, FAM162B, FAM181B, FAM43A, FAM43B, FAM78A, FBLIM1, FBLL1, FBN1, FBN2, FBXL7, FERD3L, FEZF1, FEZF2, FGF12, FGF14, FGF2, FGF5, FGF8, FJX1, FLI1, FLRT1, FLRT2, FLT1, FLT3, FMN2, FNBP1, FNDC1, FOXB1, FOXB2, FOXC1, FOXD2, FOXD4, FOXD4L1, FOXE1, FOXF1, FOXF2, FOXI2, FOXI3, FOXK1, FOXL1, FOXL2NB, FOXN4, FOXO1, FOXP2, FREM3, FRMD1, FRMD4A, FRMD4B, FRZB, FSCN1, FUZ, FXR1, FXYD7, FZD2, GABBR1, GABBR2, GABRA5, GAD1, GAL3ST2, GALK1, GALNT13, GALNT14, GALNT17, GALNT9, GALNTL6, GALR1, GALR2, GALR3, GAMT, GARIN1B, GAS1, GAS7, GAST, GATA3, GATM, GBX2, GDF6, GDF7, GDNF, GFI1, GFRA1, GFRA2, GHR, GHSR, GIPC2, GKN1, GKN2, GLI3, GLIPR1L1, GLIS1, GLRA3, GLT1D1, GLYATL1, GNAI1, GNAL, GNB4, GOLGA6L7, GOLM1, GPC5, GPNMB, GPR153, GPR78, GPR88, GPX7, GRAMD1B, GREB1, GREM1, GRIA2, GRIA4, GRID1, GRID2, GRIK3, GRIK4, GRIN2A, GRIN2D, GRIN3A, GRK7, GRM3, GRM6, GRM8, GRP, GSDME, GSG1L, GSTM2, GSX2, GUCY1A2, GYPC, H2BC26, H2BC3, H3C3, H3Y1, H4C12, HBB, HBQ1, HCK, HCN1, HDGFL3, HECW1, HECW2, HHAT, HHEX, HJV, HLA-A, HLX, HMGCR, HMX2, HMX3, HNF1B, HNF4A, HOPX, HOXA2, HOXA7, HOXA9, HOXB13, HOXB4, HOXB8, HOXB9, HOXC12, HOXC13, HOXC5, HOXC6, HOXC8, HOXD10, HOXD11, HOXD13, HOXD8, HOXD9, HPSE2, HRC, HS3ST3B1, HS3ST4, HSPA13, HSPA4, HTR7, ICAM5, ICOS, ID2, IFFO1, IFITM1, IFNK, IGF2, IGF2R, IKZF1, ILDR2, INA, INHBA, INSL5, IQSEC1, IRF4, IRGC, IRS2, IRX1, IRX4, IRX6, ISG15, ISM1, ISYNA1, ITGA4, ITGA8, ITIH5, ITPKB, ITPR2, IZUMO1R, JAM2, JPH4, KATNAL2, KAZN, KCNA1, KCNA3, KCNA4, KCNAB1, KCNC2, KCND2, KCNG2, KCNIP4, KCNJ1, KCNJ12, KCNK12, KCNK2, KCNK9, KCNMA1, KCNN2, KCNQ3, KCNQ4, KCNQ5, KCNV1, KHDC1L, KHDRBS2, KIAA0825, KIAA1217, KIAA1671, KIF5C, KL, KLF13, KLF6, KLHDC7B, KLHL1, KLRK1, KMT2C, KRT1, KRT8, LAMA1, LAYN, LBX2, LCN10, LCNL1, LDHAL6B, LDHB, LEPR, LGSN, LHFPL6, LHX2, LHX3, LHX4, LHX6, LHX8, LIFR, LINGO2, LIPF, LIPJ, LMNA, LMX1A, LOC102724560, LPA, LRAT, LRFN3, LRFN5, LRIF1, LRIG1, LRP1B, LRP2, LRRC38, LRRC3B, LRRC4, LRRC63, LRRC7, LRRC9, LRRFIP1, LRRIQ4, LRRK2, LRRTM1, LTC4S, LY86, MAB21L1, MAFA, MAFB, MAL, MALL, MAP1LC3B, MAP3K13, MAP6D1, MAP9, MARCHF11, MAST4, MATK, MBLAC1, MC4R, MDFI, MDGA1, MDGA2, MED12L, MEF2C, MEGF8, MEI1, MEIS2, MEST, MEX3B, MFAP3L, MFAP5, MGAT3, MICU3, MINAR1, MKX, MLF1, MLH1, MLNR, MMP13, MMP16, MOCOS, MOS, MPPED2, MPZ, MRM1, MSC, MSX1, MSX2, MTMR7, MYADM, MYBPC3, MYH10, MYH11, MYO16, MYO1G, MYO3A, MYO5A, MYO7A, MYOD1, MYT1L, NAPEPLD, NBPF3, NBPF9, NCAM2, NCOR2, NDRG4, NEFH, NEFL, NEFM, NETO1, NEU1, NEUROG1, NEUROG3, NHSL3, NID2, NKAIN2, NKD2, NKX1-1, NKX2-1, NKX2-2, NKX2-4, NKX2-5, NKX2-6, NKX3-2, NKX6-1, NKX6-2, NKX6-3, NLGN1, NMUR1, NOL4, NOL4L, NOS1, NOTO, NPBWR1, NPPC, NPR3, NPTX1, NPTX2, NPY, NPY2R, NQO1, NR1I2, NR2E1, NR2F2, NRCAM, NRG1, NRN1, NRP2, NRROS, NRXN2, NTM, NTMT1, NTNG1, NTNG2, NTRK3, NWD2, NXPH1, NXPH2, OCA2, OLIG1, OLIG2, OLIG3, ONECUT1, OPALIN, OPCML, OR10K2, OR1B1, OR1E1, OR2G6, OR2V1, OR6K2, OR8K1, OSMR, OSR1, OSR2, OTP, OTX1, OTX2, OXTR, PAH, PAK1, PALM, PALM2AKAP2, PAQR9, PAX1, PAX2, PAX5, PAX6, PAX7, PAX9, PCDH10, PCDH15, PCDH17, PCDH8, PCDH9, PCDHA13, PCDHAC2, PCDHGA11, PCDHGB6, PCDHGB7, PCDHGC3, PCDHGC4, PCDHGC5, PDE1B, PDE3A, PDE4B, PDGFD, PDGFRA, PDPN, PDX1, PEAK3, PENK, PERP, PEX5L, PGA3, PGA4, PGA5, PGC, PGR, PHF21B, PHKG1, PHOX2A, PIEZO2, PIF1, PIK3CD, PITX2, PKIA, PKP3, PLA2G7, PLCB1, PLCB3, PLCH2, PLD5, PLEKHA6, PLEKHH3, PLOD2, PLPP4, PLPPR5, PLXDC2, PLXNA4, PLXNC1, PM20D1, PMEPA1, PNMA8B, PODXL, POLR1D, POM121L2, POU3F1, POU3F2, POU3F3, POU4F1, POU4F2, PPM1E, PPP1R16B, PPP1R42, PRAC1, PRAG1, PRDM12, PRDM13, PRDM14, PRDM2, PRDM5, PRDM8, PRELID3B, PREX1, PREX2, PRKAR1B, PRKCB, PRKG2, PROKR2, PROP1, PROX1, PRR12, PRR16, PRR5, PRRT3, PRRX1, PRSS2, PSCA, PTF1A, PTGDR, PTGFR, PTPN5, PTPRCAP, PTPRF, PTPRO, PTPRT, PVRIG, PXDN, QRFPR, RAB11A, RAB32, RAB3C, RAB6C, RAD18, RAD52, RADIL, RAI1, RARB, RASAL3, RASGEF1A, RASGRF1, RASSF1, RASSF2, RAX, RBCK1, RBM20, RBM24, RCN3, RCSD1, RELN, REV1, RFLNA, RFPL3, RFTN1, RFX4, RGMA, RGS17, RGS20, RIC3, RIMS1, RIMS2, RIMS4, RIPOR2, RIPPLY2, RNF150, RNF17, RNF180, RNF217, RNF220, RNLS, RORA, RPN1, RPP21, RPRM, RPRML, RPS6KA2, RPTOR, RREB1, RSPO2, RSPO3, RTN4RL2, RUBCNL, RUNDC3B, RUNX3, RXFP3, RYR2, S100A14, S100A9, S1PR1, S1PR3, SALL1, SALL3, SARM1, SATB2, SBNO2, SCAND3, SCNN1B, SCOC, SCRG1, SCT, SDC2, SELE, SEMA3D, SEMA4F, SEMA6B, SEMA6C, SEPTIN9, SERP1, SERPINE2, SERTM1, SETBP1, SFMBT2, SFRP1, SFRP2, SGCG, SGIP1, SGK1, SGMS1, SGO2, SH3D19, SH3GL3, SHC3, SHE, SHISA7, SHISA9, SHISAL2A, SHOX2, SHTN1, SIDT1, SIGLEC10, SIX1, SIX2, SIX6, SKOR1, SKOR2, SLAMF9, SLC10A5, SLC13A5, SLC16A11, SLC16A3, SLC16A5, SLC16A7, SLC18A3, SLC1A3, SLC1A6, SLC22A16, SLC22A4, SLC22A7, SLC26A5, SLC2A3, SLC2A9, SLC30A10, SLC32A1, SLC35F1, SLC35F4, SLC38A2, SLC38A4, SLC44A2, SLC51B, SLC5A7, SLC6A11, SLC6A15, SLC6A17, SLC6A2, SLC6A5, SLC8A1, SLC8A3, SLC9A3, SLC9A9, SLCO4C1, SLFN11, SLIT1, SLIT2, SLITRK5, SMIM43, SMURF2, SNAI2, SNAP25, SNAP91, SNTG2, SNX32, SOCS3, SORCS1, SORCS3, SOST, SOX1, SOX11, SOX17, SOX18, SOX5, SOX9, SP8, SP9, SPAG6, SPARC, SPART, SPATA32, SPDYA, SPEG, SPEGNB, SPMIP9, SPN, SPOCK1, SPRED2, SPSB4, SPTBN5, SPX, SRC, SRD5A2, SRRM4, SSBP3, SSTR2, ST6GAL2, ST6GALNAC5, ST8SIA1, ST8SIA4, ST8SIA5, STAC2, STC2, STH, STK10, STK3, STK32B, STOX2, STT3B, SUGCT, SUN5, SUSD2, SUSD5, SVEP1, SYN2, SYN3, SYNGR3, SYT6, SYT9, TAB1, TAC1, TAC4, TACC1, TACC2, TADA1, TAFA2, TAGLN, TAMALIN, TANGO6, TBC1D30, TBR1, TBX15, TBX18, TBX2, TBX20, TBX4, TBX5, TBXT, TCAF1, TCERG1L, TCF15, TCF21, TCF24, TCF4, TCP11, TDRP, TERT, TESPA1, TF, TFAP2A, TFF1, TFIP11, TFPI2, TGFBI, THBD, THBS2, THBS4, THSD7B, TIAM1, TIPE3, TJP2, TLL1, TLR4, TLX1, TLX2, TLX3, TM6SF1, TMC2, TMEM108, TMEM130, TMEM132C, TMEM132D, TMEM132E, TMEM178B, TMEM200C, TMEM235, TMEM239, TMEM240, TMEM59L, TMEM74, TMIGD3, TNFSF11, TNIP2, TOP2B, TOX2, TPD52L1, TPSG1, TRH, TRIM15, TRIM26, TRIM67, TRIM71, TRIM9, TRPA1, TRPC3, TRPC6, TRPS1, TSHZ3, TSKU, TSPAN17, TSPAN19, TSPYL5, TUBB6, TUNAR, TUSC3, TWIST1, UBD, UBE2QL1, UGT3A2, ULBP1, UNCX, USP2, USP44, UTF1, VAT1L, VAV3, VAX1, VCAN, VEGFC, VGLL2, VIL1, VIM, VIPR2, VKORC1L1, VSIG2, VSTM2A, VSTM2B, VSX1, VSX2, VWC2, WDR11, WDR17, WDR36, WHAMM, WHRN, WIPF1, WNT1, WNT10A, WNT2, WNT3, WNT3A, WNT5A, WNT7A, WNT7B, WRAP73, XKR4, XKR5, XPNPEP1, YBX3, ZBTB38, ZEB1, ZEB2, ZFHX4, ZFP28, ZFP82, ZFPM2, ZIC1, ZIC2, ZIC4, ZIK1, ZNF132, ZNF135, ZNF141, ZNF148, ZNF154, ZNF217, ZNF254, ZNF256, ZNF274, ZNF316, ZNF331, ZNF345, ZNF354C, ZNF382, ZNF385B, ZNF415, ZNF418, ZNF43, ZNF438, ZNF439, ZNF470, ZNF471, ZNF518B, ZNF521, ZNF529, ZNF536, ZNF549, ZNF565, ZNF568, ZNF569, ZNF570, ZNF608, ZNF610, ZNF614, ZNF625, ZNF626, ZNF655, ZNF660-ZNF197, ZNF671, ZNF677, ZNF682, ZNF736, ZNF75A, ZNF787, ZNF790, ZNF793, ZNF804A, ZNF805, ZNF829, ZPBP, ZSCAN1, ZSCAN12, ZSCAN18, ZSCAN23, ZSCAN5A, ZSWIM2
Column: mmc2.xlsx-Table_S1-Unnamed_5

Paper: PMC13527558
